Paper: PMC12022961
Gene lists read by software from the paper's tables and supplementary files (Rummagene). Names were converted to human gene symbols, whatever the organism studied; row order is not kept.

Column: fcaf134.nxml-Table_5-Gene
Genes (45): ADSL, ALG13, BRAF, CACNA1E, CASK, CDKL5, CLN5, COL4A1, CSNK2A1, DEPDC5, DYNC1H1, FARS2, GABRB3, GLDC, GLI3, GRIN1, GRIN2D, KCNA2, KCNQ2, KCNT1, KCTD3, MACF1, MAGEL2, NANS, NEXMIF, PAFAH1B1, PCDH19, PDHA1, PIGT, PPP2R5D, PURA, RORB, SCN1A, SCN8A, SLC16A2, SLC17A5, SLC25A12, SMC1A, STAMBP, STX1B, STXBP1, TSC1, TSC2, UFSP2, WDR62
